Source: Rummagene, which extracts columns of genes from supplementary tables. Genes are given as human symbols even where the study used another organism, and not in the table's order.

Genes (13): HMOX1 DDAH1 GSTM2 CYBB MT1G JUND MT3 TXNRD1 NOS3 DUOX1 NCF4 TXNRD3 ALDH7A1
Column: pone.0000019.nxml--Symbol
Caption: gene expression that are associated with the generation of reactive oxygen and nitrogen species (**Table 4**)  Genes involved in oxidative stress that are upregulated in NPC fibroblastsALDH7A1CHGACYBBDDAH1DUOX1GPX3GSTM2HMOX1JUNDMT1GMT3NCF4NOS3TXNRD1TXNRD3

Genes (48): KCND2 SLC23A3 CLCNKA KCNU1 SLC12A1 CLCN6 CACNG1 SLC9A7 SLC35E1 KCNB1 SLC25A13 SLC28A1 SCN9A SLC6A6 CLCA2 KCNE3 SLC43A2 KCNN4 SLC34A2 KCNAB1 SLC16A2 SLC10A2 SLC7A8 ATP6V0E1 SLC41A2 KCNJ10 SLC5A12 SLC7A5 KCNC2 KCNMB4 SLC17A3 CACNA1C SLC2A1 KCNA5 SLC22A6 KCNAB2 SLCO1A2 SLC1A3 SLC35A3 SLC13A5 ATP6V1C1 CACNA1A KCMF1 CACNG4 SLC5A10 SLCO4A1 KCTD7 KCNQ3
Column: pone.0000019.s001.doc-0-Symbol
Caption: wide range of transporters and solute carriers, suggesting that the cells are electro-physiologically challenged (**Table S1**)  Gene encoding channels, transporters and solute carriers that are upregulated in NPC fibroblasts.(0.07 MB DOC)  Click here for additional data file

Genes (71): CTSB VAMP2 ARHGAP26 CLN5 TBC1D22A SORCS2 AGAP1 MYBPHL CLN3 ANKS1A SEC31A BLOC1S1 ANXA6 RAB10 FSCN3 ARHGAP28 RABGEF1 COG2 NDFIP2 ANK2 ANKRD26 SCAMP4 MYL6 RAB20 DNAH5 DYNC1I2 RAB37 SORCS1 NEDD4L RAB7B SEC61A2 SCAMP2 COPE ANKRD1 LRP6 COG3 RABL2B LAMP1 NSF MYO1F MYO1A TBC1D16 M6PR SEC61G DNAJC1 EXOC1 RABEPK AP1G1 VPS13C MYBPH CTSH NRSN1 VTI1A ARFGEF2 RAB39B ANKRD6 MICALL2 ARHGAP8 SEC22A LITAF TBC1D17 RAB36 MYH11 RAB27A MYOM2 SEC24A MYBPC3 NEDD4 ANXA13 KIF1C SCAMP3
Column: pone.0000019.s003.doc-0-Symbol
Caption: Rab9 effector, p40 [52]. p40 mRNA showed a 1.3 fold upregulation in our dataset (**Table S3**)  Genes involved in membrane traffic and the cytoskeleton that are upregulated in NPC fibroblasts.(0.09 MB DOC)  Click here for additional data file

Paper: PMC1762405
